Gene lists read by software from the paper's tables and supplementary files (Rummagene). Names were converted to human gene symbols, whatever the organism studied; row order is not kept.

Genes (7): DRD3, HTR1A, HTR2B, HTR2C, HTR5A, IDO1, SLC6A4
Column: wjd-16-7-105219.nxml-Table_9-Targets

Genes (7): ADORA3, EGFR, FAAH, GRIA1, MIF, SLC6A3, TRPV1
Column: wjd-16-7-105219.nxml-Table_9-Targets_1

Genes (7): BACE1, ITGB1, MMP3, MTNR1A, MTNR1B, PTPN1, SIRT2
Column: wjd-16-7-105219.nxml-Table_9-Targets_2

Paper: PMC12278099
